Paper: PMC12248204
Source: Rummagene, which extracts columns of genes from supplementary tables. Genes are given as human symbols even where the study used another organism, and not in the table's order.

Column: jitc-13-7-s001.pdf-0-Target
Genes (6): ASCL2 MAGEA3 NKX3-1 TPTE KLK2 CLDN6

Column: jitc-13-7-s001.pdf-0-Off-target
Genes (11): KLK1 CLDN4 NAALAD2 MAGEA12 CLDN9 TPTE2 CLDN3 MNX1 ASCL1 CLDN14 CLDN5
